Paper: PMC8899848
Gene lists read by software from the paper's tables and supplementary files (Rummagene). Names were converted to human gene symbols, whatever the organism studied; row order is not kept.

Column: fcell-10-810272.nxml--Gene
Caption: information of all BLCA patients included in this study is shown in Tables 1, **2**  Prognosis-related IMRGs selected by univariate COX regression analysisAIFM3ALKBH2ALKBH3ALOX5ASIC3ATP5IF1ATP6V0A1ATP6V0D1ATP6V1AATP6V1C2ATP6V1G3BMP6CASTCDO1CIAO3CIR1CISD1CLTCCROCCP2CTSECUL1CYBRD1CYP19A1CYP1B1CYP26B1CYP27B1CYP2C8CYP2D6CYP2D7CYP2F1CYP2R1CYP2W1CYP3A5CYP4A22CYP4F12CYP4F8CYP4Z1CYP4Z2PCYP51A1CYP7B1DNM2ENDOD1EPORFA2HFECHFTOG6PDGCLMHJVHRGIFNGISCULAMP2MBOAT2MKRN1MYCNARFNDUFV2NFE2NUBPLOGFOD1P3H1P3H3P4HA2P4HA3PGLSPHF8PLOD1PPEF1PTGISRAB11BRBM5REV3LRNF19ARSAD1SCDSIDT2SLC25A28SLC25A38SLC39A14SLC6A9SLC7A11SRISTEAP4TCIRG1TET1TFRCTMCC2TNS1TSPOTYW5UCP2UGT1A1UGT1A4YPEL5
Genes (93): HRG, ISCU, RBM5, PGLS, PLOD1, PHF8, MYC, SRI, CYP2D6, SLC6A9, ASIC3, RSAD1, UGT1A1, P3H3, HJV, OGFOD1, UCP2, ATP6V0A1, ALKBH3, NUBPL, SLC7A11, YPEL5, CYP2C8, TCIRG1, P3H1, CLTC, CYP26B1, CDO1, G6PD, ATP6V1C2, AIFM3, BMP6, TNS1, LAMP2, ATP6V1G3, ALOX5, CYP4F8, CYP2R1, PTGIS, TMCC2, PPEF1, ENDOD1, FECH, CYP2W1, CYP7B1, CYP4Z1, CYP2D7, CYP51A1, ALKBH2, CYP27B1, CYP1B1, SLC25A28, RNF19A, CYBRD1, MKRN1, CTSE, TYW5, CYP4F12, SCD, EPOR, ATP5IF1, NARF, UGT1A4, RAB11B, SLC25A38, P4HA2, CIRSR, DNM2, CISD1, P4HA3, ATP6V1A, CAST, FTO, SLC39A14, CYP2F1, TSPO, CYP3A5, NFE2, IFNG, STEAP4, NDUFV2, CIAO3, CUL1, REV3L, FA2H, CYP4A22, TFRC, ATP6V0D1, MBOAT2, CYP19A1, SIDT2, TET1, GCLM
